Paper: PMC8165318
Source: Rummagene, which extracts columns of genes from supplementary tables. Genes are given as human symbols even where the study used another organism, and not in the table's order.

Column: Data_Sheet_2.CSV--Unnamed_4
Caption: Click here for additional data file
Genes (10): PCYT1A, GCA, GLYAT, GAA, SERPINA1, AGT, QPCT, GCG, ATM, ITGA2B

Column: Data_Sheet_2.CSV--Unnamed_11
Caption: Click here for additional data file
Genes (12): TSHZ1, ITGA2B, AGT, SERPINA1, ATM, GGT1, AGA, TAT, MPG, UGT8, GUCY2C, GAA
